Paper: PMC9002903
Source: Rummagene, which extracts columns of genes from supplementary tables. Genes are given as human symbols even where the study used another organism, and not in the table's order.

Column: IPID2022-3515001.nxml--ID_GENE
Caption: the patients and may relate to the severity of COVID-19 patients as shown in **Table 4**  The expression level of healthy control, mild, and severe COVID-19 patients. Note: Values marked with an asterisk are not significantly different (p > 0.05)IFNAR1IFI6IRF7IRF3IFIT1IFIT3IFNA6IFNB1IFNG
Genes (9): IFNAR1, IFI6, IFNB1, IFNA6, IFNG, IFIT1, IRF3, IFIT3, IRF7
